Source: Rummagene, which extracts columns of genes from supplementary tables. Genes are given as human symbols even where the study used another organism, and not in the table's order.

Genes (24): CCL20, CCL3L1, CSF2, CSF3, CXCL11, ICAM1, IDO1, IL10, IL11, IL1A, IL1B, IL1R1, IL1RN, IL4, IL5, IL6, IL6R, NFKB1, NFKBIA, NFKBIZ, RELA, TLR2, TLR4, TREM1
Column: NIHMS2028720-supplement-1.pdf-0-Unnamed_0

Paper: PMC11530961
